Gene lists read by software from the paper's tables and supplementary files (Rummagene). Names were converted to human gene symbols, whatever the organism studied; row order is not kept.

Genes (72): ABCB9, ABHD1, ABHD12B, ACP5, ADGRG5, ALDH6A1, ANKRD66, ARHGAP22, ART1, ASB13, B3GALT6, BCAR3, BLOC1S6, CCDC175, CCDC27, CLASP1, COL5A2, COMMD3, CORO2A, CTRL, DNAJC12, DYNLL1, EFCAB3, EGR1, ESPN, ETV5, ETV7, FAM78A, FDPS, FRMPD3, GALT, GGACT, GLYCTK, GTPBP1, HEPH, IMP3, KLB, LBH, MAPK9, MFSD2A, MGARP, MYCL, MYLIP, MYLK3, PAFAH2, PCDH1, PCDH12, PCYOX1, PEAR1, PPP1R15B, RAD21L1, RND1, RSPH9, SFMBT2, SHE, SLC34A1, SLC47A1, SLC47A2, SLC4A5, SUCNR1, TBC1D2, TBC1D24, TEN1, TGFB1, TMC1, TMCC3, TMPRSS13, TRIM45, TSHZ2, WFS1, XKRX, ZSWIM3
Column: mmc1.docx-6-Unnamed_0; mmc1.docx-7-Unnamed_0

Paper: PMC11533533
